Paper: PMC8021191 (part 1 of 6)
Source: Rummagene, which extracts columns of genes from supplementary tables. Genes are given as human symbols even where the study used another organism, and not in the table's order.

Column: pone.0249558.s001.xlsx-Dependency_genes-Dependency_relations
Genes (5): ENG, INHA, INHBA, INHBB, TGFBR3

Column: pone.0249558.s006.xlsx-Cluster_comparison-INHA_UP
Genes (2075): A4GNT, AAAS, AADAT, AASS, ABCB4, ABCB5, ABCB6, ABCC2, ABCC8, ABCG4, ABCG5, ABHD16B, ABLIM2, ABTB3, ACACB, ACADVL, ACAP3, ACBD4, ACBD7, ACCS, ACD, ACIN1, ACKR3, ACOXL, ACR, ACSM2A, ACTL10, ACTN3, ACVR2B, ACYP1, ADAD2, ADAM11, ADAM23, ADAMTS14, ADAMTS17, ADAMTS18, ADARB1, ADAT2, ADCK5, ADCY2, ADCY6, ADGRA3, ADGRB1, ADGRB2, ADGRG1, ADRA2C, AFMID, AGAP4, AGAP6, AGBL2, AGBL5, AGER, AGPAT4, AHI1, AK8, AKAP8, AKAP8L, ALDH8A1, ALKBH5, ALKBH6, ALLC, ALOX12, ALOX12B, ALOXE3, ALPK3, ALS2CL, AMBP, AMHR2, AMIGO3, AMT, AMY2B, ANAPC2, ANGPT4, ANGPTL5, ANKAR, ANKDD1A, ANKK1, ANKLE1, ANKMY1, ANKRD1, ANKRD10, ANKRD13B, ANKRD13D, ANKRD16, ANKRD23, ANKRD24, ANKRD53, ANKRD54, ANKS3, ANKZF1, ANO4, ANO8, ANP32A, ANXA9, AOC2, AP1G2, AP3B2, APBA2, APBB3, APLP1, APOA1, APOA5, APOF, AQP8, ARAP3, ARFGAP1, ARGLU1, ARHGAP4, ARHGDIG, ARHGEF1, ARHGEF10, ARHGEF17, ARHGEF19, ARHGEF2, ARHGEF25, ARHGEF39, ARHGEF4, ARIH2, ARK2C, ARL6IP4, ARMC12, ARMC5, ARMS2, ART5, ARTN, ARVCF, ARX, ASB1, ASB14, ASIC1, ASIC3, ASIC4, ASIP, ASXL1, ATAD2B, ATAD3A, ATAD3B, ATAD3C, ATAT1, ATF4, ATF7IP2, ATG16L2, ATG4D, ATN1, ATOH7, ATOH8, ATP1B2, ATP2A1, ATP4B, ATP6V1C2, ATPAF2, ATRIP, ATXN2L, ATXN7L2, ATXN7L3, AVPI1, AZIN2, B3GALT6, B3GNT4, B4GALNT2, B4GALNT4, B9D1, BACE1, BAIAP2L2, BAP1, BARX1, BBIP1, BBS4, BCO2, BEGAIN, BEND5, BEND7, BEST2, BEST3, BEST4, BEX1, BEX2, BEX4, BFSP1, BGLAP, BLOC1S3, BMP8B, BPIFB2, BPIFB4, BRD8, BRD9, BRDT, BRICD5, BRINP2, BRS3, BRSK1, BSN, BTBD16, BTBD2, BTG1, BTNL2, C1QL4, C1QTNF4, C1QTNF6, C1QTNF8, C5, CABP4, CABP7, CACNA1E, CACNA1F, CACNA1G, CACNA1H, CACNB1, CACNB2, CACNB3, CADM4, CAGE1, CALB1, CALCB, CALHM3, CALML6, CAMK2B, CAMK2N2, CAMKK1, CAMTA2, CAPN10, CAPN14, CAPRIN2, CAPS2, CARD10, CASKIN1, CASP9, CATIP, CATSPER2, CAV3, CBFA2T2, CBX1, CBY1, CC2D2B, CCDC102A, CCDC106, CCDC116, CCDC12, CCDC120, CCDC13, CCDC136, CCDC137, CCDC14, CCDC141, CCDC142, CCDC150, CCDC154, CCDC157, CCDC17, CCDC174, CCDC183, CCDC184, CCDC24, CCDC40, CCDC62, CCDC63, CCDC66, CCDC7, CCDC74A, CCDC74B, CCDC77, CCDC78, CCDC81, CCDC92, CCHCR1, CCK, CCKBR, CCM2L, CCNL1, CCS, CCT6B, CD276, CD2BP2, CDAN1, CDC37, CDCA3, CDCP2, CDH12, CDH15, CDH2, CDH24, CDH8, CDK10, CDK2AP2, CDK3, CDK5R2, CDK5RAP3, CDK9, CDON, CDPF1, CDRT4, CEACAM19, CEL, CELSR1, CELSR3, CEMP1, CENATAC, CENPT, CEP112, CEP126, CEP131, CEP164, CEP250, CEP83, CEP89, CEP95, CERK, CERS1, CERS3, CES4A, CES5A, CFAP144, CFAP184, CFAP36, CFAP44, CFAP45, CFAP61, CFAP70, CFAP91, CFHR1, CFHR5, CHADL, CHCHD6, CHGA, CHGB, CHPF, CHRNA10, CHRNA9, CHRNB2, CHRNG, CHST10, CHST8, CHTF18, CHTOP, CIC, CIMAP1C, CIMAP1D, CIMIP2A, CIRBP, CLASRP, CLCN6, CLCNKA, CLDN15, CLDN19, CLDND2, CLEC11A, CLEC18A, CLEC18B, CLEC2L, CLEC4F, CLEC4M, CLHC1, CLK1, CLK2, CLK4, CLSTN3, CMTM5, CNBD2, CNFN, CNGA4, CNGB1, CNPY1, CNPY2, CNTN6, CNTROB, COG4, COL25A1, COL26A1, COL4A3, COL4A5, COL7A1, COL9A1, COLEC11, COLGALT2, COLQ, COPS7B, COQ10A, COQ4, CORO6, COX19, COX6B2, CPA1, CPA4, CPE, CPLX1, CPLX3, CPN1, CPO, CPSF1, CRABP1, CREB3L4, CREBZF, CRELD1, CRH, CRIPTO, CRLF1, CRMP1, CROCC, CRP, CRTAC1, CRX, CRYBA2, CRYBB2, CRYBB3, CRYGS, CSAD, CSMD3, CSNK1E, CSPG4, CSRP1, CST3, CTC1, CTDSP1, CTNND2, CTRC, CTRL, CTTN, CTXN1, CUL9, CUTC, CUZD1, CXXC1, CYB5D1, CYB5R3, CYP27C1, CYP2A7, CYP2B6, CYP2D6, CYP2E1, CYP2R1, CYP2W1, CYP46A1, CYP8B1, CYSRT1, D2HGDH, DACT2, DALRD3, DAND5, DAPL1, DAXX, DBF4B, DBN1, DBNDD2, DCDC2B, DCST2, DDA1, DDX17, DDX27, DDX51, DDX55, DEF8, DENND4B, DENND6B, DES, DFFB, DGAT2L6, DGCR6, DGKD, DHX16, DHX30, DHX34, DIDO1, DIRAS1, DIRAS3, DKKL1, DLEC1, DLG4, DLGAP4, DLK1, DLL1, DLL3, DLX1, DLX3, DLX4, DLX5, DMAP1, DMKN, DMP1, DMPK, DMRTA2, DMTF1, DMWD, DNAAF1, DNAAF11, DNAH1, DNAH2, DNAH9, DNAI2, DNAI7, DNAJB13, DNAJB7, DNAJC17, DNAJC27, DNALI1, DNASE1, DNASE1L2, DND1, DNMT3A, DNMT3B, DOC2A, DOCK3, DOK6, DOK7, DPF1, DPH1, DPH7, DPY19L2, DQX1, DRC10, DRC12, DRC2, DRC4, DRC7, DRD2, DRD4, DRG2, DTNA, DTNB, DTX3, DUSP12, DUSP28, DUSP9, DUXA, DVL1, DVL2, DVL3, DXO, DYDC2, DYNC1I1, DYRK1B, DZANK1, DZIP1L, E2F1, E4F1, EBF4, EBLN2, ECEL1, ECHDC2, EDC3, EDC4, EFCAB6, EFS, EGFL7, EID2B, EIF2B4, ELAVL3, ELMOD3, EMC10, EME1, EMID1, EMILIN3, ENGASE, ENKD1, ENO2, ENO3, ENPP3, EPHA8, EPN2, EPO, EPOR, EPS8L2, ERAS, ERCC3, ERMARD, ESPNL, ESR2, ETAA1, ETNPPL, ETV2, ETV4, EVC2, EVL, EVPLL, EWSR1, EXD3, EXOC3L1, EXOG, EXOSC1, EXTL1, EYA2, EZH1, F10, F2, FAHD2B, FAIM2, FAM110B, FAM131C, FAM135B, FAM153A, FAM161A, FAM167A, FAM170A, FAM171A2, FAM174B, FAM181A, FAM186A, FAM186B, FAM187B, FAM209B, FAM219A, FAM219B, FAM228A, FAM43B, FAM76B, FANK1, FARP1, FBF1, FBN3, FBRS, FBXL2, FBXL6, FBXO15, FBXO16, FBXO24, FBXO41, FBXO43, FBXO44, FBXO46, FBXW10, FBXW4, FBXW9, FCHSD1, FES, FGA, FGB, FGD1, FGF17, FGF18, FGF9, FGFBP3, FGFR3, FGFR4, FGG, FGL1, FHIP2B, FHOD1, FIBCD1, FIZ1, FKBP10, FKBPL, FLCN, FLG2, FLRT1, FLT4, FLYWCH1, FLYWCH2, FNBP4, FNDC4, FNDC5, FNDC7, FNDC8, FOXA2, FOXD4L1, FOXD4L3, FOXE3, FOXH1, FOXJ1, FOXL2NB, FOXN4, FOXP4, FRA10AC1, FRAT1, FRS3, FSCN1, FSCN2, FSHR, FSIP1, FURIN, FUS, FUZ, FXR2, FZD10, FZD2, G6PC3, GABARAPL1, GABRA4, GABRB1, GABRG3, GADD45G, GAL3ST1, GALNT13, GALNT16, GALR3, GAMT, GAPDHS, GARIN1A, GARIN5A, GCAT, GCKR, GDF9, GFER, GFRA3, GGA1, GGN, GHDC, GIGYF1, GJD4, GLOD5, GLP1R, GLRA3, GLYCTK, GMPPA, GNAT1, GNAZ, GNB3, GNB5, GNG3, GNG4, GNL1, GNMT, GNRH1, GOLGA7B, GOLGA8A, GOLGA8B, GPATCH1, GPC1, GPC2, GPC3, GPR137C, GPR142, GPR143, GPR153, GPR162, GPR173, GPR20, GPR27, GPR61, GPR62, GPR83, GPRASP1, GPS2, GPT2, GRAMD1A, GRAMD4, GREB1, GREM2, GRIK5, GRIN1, GRIPAP1, GRK4, GRK6, GRK7, GRM2, GRM4, GRM6, GRM7, GSC, GTF2H4, GTF3C5, GTPBP2, GTPBP3, GUCA1B, GUCA1C, GYG2, H4C16, HACD1, HAL, HAP1, HBE1, HCFC1R1, HCN3, HCN4, HDAC10, HDAC11, HDAC6, HDDC3, HECTD2, HEPHL1, HES4, HES6, HES7, HEXIM1, HFM1, HGFAC, HGS, HHIPL2, HID1, HIF3A, HIP1R, HIPK4, HIRIP3, HM13, HMGB3, HMGN3, HMX3, HNRNPA0, HNRNPA1L2, HNRNPDL, HNRNPH1, HOOK2, HOXA2, HOXA3, HOXB3, HOXC13, HOXC5, HOXC6, HOXD10, HOXD11, HOXD9, HPS4, HPX, HRAS, HRC, HRG, HRH3, HRH4, HRK, HRNR, HS3ST6, HS6ST1, HSPA12A, IAPP, ID1, IDH3B, IDI2, IDUA, IFT122, IFT140, IFT172, IFT20, IFT80, IGDCC3, IGDCC4, IGFALS, IGFBP1, IGFBP2, IGFL4, IGFN1, IGHMBP2, IGLON5, IGSF11, IGSF8, IHO1, IKZF4, IL11RA, IL17RB, IL20RB, ILKAP, INCA1, ING4, INHBC, INO80E, INPP5A, INPP5B, INPP5J, INPPL1, INTS3, INTU, IP6K2, IQCC, IRF3, IRGC, IRX1, IRX3, IRX4, ISYNA1, ITFG2, ITGA10, ITGA2B, ITGA7, ITGB1BP2, ITIH1, ITIH2, ITIH3, ITLN1, ITM2C, IZUMO4, JAG2, JPH2, JRK, KANSL3, KAT2A, KATNB1, KATNIP, KCNA5, KCNAB3, KCNC1, KCNC3, KCNC4, KCNE5, KCNF1, KCNG1, KCNH3, KCNH5, KCNH6, KCNH8, KCNIP2, KCNJ14, KCNK17, KCNK3, KCNK4, KCNMB3, KCNMB4, KCNN1, KCNT1, KCNT2, KCNU1, KCNV1, KCNV2, KCTD13, KCTD15, KCTD16, KCTD17, KCTD19, KCTD8, KDM8, KHDC1, KHDRBS2, KIAA0753, KIF12, KIF3A, KIF3C, KIF5C, KIF6, KIFC2, KIFC3, KIRREL3, KLC1, KLHDC8A, KLHDC9, KLHL14, KLHL17, KLHL3, KLHL30, KLHL41, KLK13, KLK14, KLKB1, KPTN, KRABD4, KREMEN2, KRI1, KRT10, KRT13, KRT3, KRT4, KRT72, KRT74, KRT78, KRT81, KSR1, L3MBTL1, LAMA5, LAMB2, LAMC3, LARP6, LAS1L, LCAT, LCN10, LCN12, LCN15, LCNL1, LCTL, LDB1, LDLRAD2, LEAP2, LENEP, LENG8, LGI3, LGI4, LHB, LHX4, LIG1, LIMS2, LINGO1, LMAN2, LMBR1L, LMF2, LMNTD2, LMO1, LMX1B, LONRF2, LPAR2, LRFN1, LRFN2, LRGUK, LRP2BP, LRP3, LRRC10, LRRC14, LRRC23, LRRC27, LRRC36, LRRC37A, LRRC37B, LRRC45, LRRC46, LRRC56, LRRC61, LRRC75B, LRRIQ1, LRRTM4, LRSAM1, LSMEM1, LTB4R, LTB4R2, LTBR, LUC7L, LY6G6C, LYG1, LYPD1, LYPD6B, LYSMD1, LYSMD4, LZTR1, LZTS2, MACROH2A2, MAGEL2, MAGI2, MAK, MAMDC4, MAN2C1, MAP2, MAP3K10, MAP3K12, MAP3K4, MAP6, MAP6D1, MAPK11, MAPK15, MAPK4, MAPK7, MAPKBP1, MARCHF10, MARCHF9, MARK4, MASP2, MAST3, MAT2A, MAU2, MAZ, MBD1, MBD3, MBD6, MC4R, MCF2L, MCRS1, MDC1, MDH1B, MDM4, MED24, MEGF11, MEGF6, MESP1, METAP1D, METTL17, METTL22, METTL3, METTL6, MEX3A, MEX3B, MFAP2, MFF, MGME1, MIB2, MICALL1, MIP, MKS1, MLF2, MMP17, MMP21, MMP23B, MNMIP1, MNS1, MORC1, MORC2, MORN1, MORN3, MORN4, MOV10L1, MPHOSPH10, MPL, MPP2, MPP3, MPRIP, MPST, MPZ, MRI1, MROH5, MRPS25, MSANTD2, MSH4, MSH5, MSI1, MSL1, MSS51, MST1, MSTO1, MSX1, MTA1, MTERF2, MTG1, MTHFSD, MUC6, MUTYH, MVB12B, MXD4, MYBBP1A, MYCN, MYH13, MYH3, MYH6, MYL6B, MYLK2, MYLK3, MYO16, MYO18A, MYOG, MYOZ1, MYOZ3, MYT1, MZF1, NAALAD2, NAGK, NAIF1, NANOG, NANOS1, NANOS3, NAP1L3, NAPB, NAT14, NAT16, NAT9, NAV1, NBEAL2, NCDN, NCKIPSD, NCOA5, NDN, NDRG4, NDUFAF7, NEB, NECAB2, NECAB3, NEFM, NEIL1, NEK8, NELFA, NES, NEURL2, NEUROD4, NFATC4, NFKBID, NFRKB, NHERF4, NHLH1, NICN1, NISCH, NKAIN2, NKD1, NKD2, NKIRAS2, NKTR, NLGN2, NLRP13, NLRP9, NMB, NME4, NME5, NME9, NOG, NOL3, NOL4, NOL4L, NOP2, NOP56, NOP58, NOTCH4, NOTUM, NOX5, NOXRED1, NPAP1, NPAS1, NPC1L1, NPEPL1, NPFF, NPHP1, NPHP3, NPHP4, NPIPB5, NPTXR, NPW, NR2C1, NRAP, NRBP2, NRCAM, NRGN, NRIP2, NRM, NRN1L, NSUN6, NT5DC2, NT5M, NTF3, NTN5, NTNG1, NUTM2A, NXF1, NXF3, NXN, NXPH4, OBP2B, OBSCN, OBSL1, OC90, OCEL1, ODAD1, ODAD3, ODAD4, ODF2, ODF2L, ODF4, OGFOD2, OGT, OPN5, OPRD1, OR10AD1, OR1J1, OR2B6, OR2H2, OR2L13, OR52N4, OSBP2, OSER1, OTP, OTUD3, OXER1, OXTR, P3H1, P3H4, P4HTM, PABPC1L, PACS2, PACSIN1, PADI1, PAEP, PAF1, PAGR1, PAN2, PAQR6, PARD6G, PARP16, PASK, PATZ1, PAX2, PAX7, PBX2, PBX4, PCDHB11, PCDHB15, PCDHB3, PCDHB4, PCDHB6, PCED1A, PCSK1, PCSK2, PCSK4, PCYT1B, PDCD7, PDE10A, PDE11A, PDGFA, PEAR1, PEMT, PFDN4, PFKFB1, PGAM2, PGBD1, PGBD4, PGF, PGLYRP2, PHACTR1, PHACTR3, PHC1, PHF1, PHF10, PHF21B, PHF7, PHKA2, PHKG2, PHOX2B, PHYKPL, PIANP, PICK1, PIDD1, PIF1, PIGZ, PIP5KL1, PKD2L2, PKIG, PKN1, PKN3, PKP1, PLA2G1B, PLA2G6, PLAC1, PLAC8L1, PLCD4, PLCE1, PLCG1, PLD6, PLEKHA5, PLEKHG2, PLEKHG4, PLEKHG4B, PLEKHG5, PLEKHH2, PLXNB1, PLXNB3, PMP2, PMS2, PNLIPRP3, PNMA5, PNN, PNPLA2, POFUT2, POGZ, POLG, POLG2, POLI, POLL, POLN, POLR3E, POLR3H, POU5F2, POU6F1, PPARGC1A, PPEF2, PPFIA2, PPFIA3, PPIE, PPM1F, PPME1, PPP1R10, PPP1R12C, PPP1R1A, PPP1R26, PPP1R27, PPP1R9B, PPP2R2C, PPP6R2, PRCD, PRDM12, PRH1, PRH2, PRKCSH, PRKCZ, PRKRIP1, PRMT7, PRMT8, PROC, PROCA1, PROK1, PROP1, PROZ, PRPF3, PRPF31, PRPF40B, PRR14, PRR29, PRR3, PRR35, PRR7, PRRT1, PRSS35, PRTN3, PRX, PSD, PSD2, PSG5, PSMC3IP, PSRC1, PTCH2, PTF1A, PTGDR2, PTGER1, PTH1R, PTMS, PTPDC1, PTPRM, PTPRU, PWWP2B, PZP, QPCTL, QRICH2, QTRT1, RAB11FIP3, RAB17, RAB24, RAB26, RAB3A, RAB40A, RAB40AL, RABEP2, RABL2A, RABL2B, RABL6, RAD51C, RAD9A, RADIL, RANBP17, RAPGEFL1, RASGEF1C, RASL10A, RASSF1, RASSF7, RBCK1, RBM17, RBM19, RBM20, RBM25, RBM38, RBM39, RBM44, RBM46, RBM4B, RBM5, RBMXL2, RBP1, RCC2, RCCD1, RCOR3, RECQL5, REEP2, RELL2, REM2, RFX6, RFXANK, RGL3, RGS11, RGS12, RGS6, RHBDD3, RHBDL1, RHBDL3, RHOBTB1, RHOBTB2, RHOT2, RHPN1, RIBC1, RIBC2, RIC3, RILPL1, RING1, RNASEH2C, RNF112, RNF113B, RNF166, RNF182, RNF183, RNF207, RNF215, RNF25, RNFT2, ROM1, RPAIN, RPAP1, RPH3AL, RPS6KL1, RS1, RSAD1, RSPH14, RSPO4, RSRC2, RTKN2, RUFY2, RUFY3, RUNDC3A, RWDD3, RXRB, RYR3, S100A1, S100PBP, SACK1C, SAFB, SAFB2, SAG, SALL4, SAMD10, SAMD11, SAMD14, SARM1, SAXO2, SAXO4, SAXO6, SBF1, SBSPON, SCAF1, SCAMP4, SCARA3, SCARF2, SCEL, SCGB1A1, SCGB3A2, SCMH1, SCN3A, SCN8A, SCNN1D, SCNN1G, SCRIB, SCRN2, SDK1, SDR39U1, SDR9C7, SEC14L4, SEC31B, SEL1L2, SEMA3B, SEMA3F, SEMA4C, SEMA6A, SEMA6C, SEMA7A, SENP3, SERHL2, SERINC4, SERPIND1, SERPINE3, SETD1A, SETD4, SETD6, SETDB1, SFI1, SFRP5, SFSWAP, SGSH, SGSM2, SGSM3, SH2B1, SH3BP5L, SH3GL3, SH3PXD2A, SH3RF3, SH3TC1, SHC4, SHF, SHISA4, SHROOM1, SIM2, SIN3B, SIRT7, SIX2, SIX5, SKIDA1, SLC10A4, SLC12A5, SLC13A4, SLC16A14, SLC16A8, SLC17A9, SLC22A13, SLC22A14, SLC22A15, SLC22A17, SLC23A3, SLC24A5, SLC25A18, SLC25A27, SLC25A34, SLC25A35, SLC25A41, SLC25A45, SLC26A1, SLC26A11, SLC26A8, SLC28A1, SLC2A11, SLC30A10, SLC30A8, SLC35F4, SLC35G5, SLC35H1, SLC38A10, SLC38A3, SLC38A4, SLC39A13, SLC39A5, SLC3A2, SLC44A5, SLC45A1, SLC46A2, SLC47A2, SLC4A3, SLC4A5, SLC4A8, SLC5A10, SLC5A11, SLC5A9, SLC6A6, SLC6A8, SLC75A1, SLC7A2, SLC7A8, SLC8A3, SLC9A5, SLC9C1, SLC9C2, SLCO1C1, SLFN14, SLFNL1, SLIT3, SLITRK2, SMAD6, SMAD9, SMARCD1, SMARCD3, SMO, SMOC1, SMOX, SMUG1, SMYD4, SNAP25, SNAP91, SNCB, SNED1, SNF8, SNPH, SNRNP48, SNRNP70, SNRPA, SNX22, SOAT2, SORBS3, SORCS3, SOX11, SOX13, SOX15, SP5, SPACA4, SPAG17, SPAG7, SPAG8, SPANXC, SPATA16, SPATA20, SPATA25, SPATA33, SPATS1, SPATS2, SPDEF, SPDYA, SPDYE1, SPDYE5, SPEF1, SPIN3, SPMIP8, SPNS1, SPSB3, SPTBN4, SPTBN5, SRC, SRGAP1, SRPK3, SRRT, SRSF11, SRSF4, SRSF5, SRSF6, SSMEM1, SSUH2, ST8SIA2, STAB2, STAR, STARD3, STC2, STK11IP, STK25, STK32C, STK33, STK36, STKLD1, STMN2, STRN4, STX16, STX1A, STX1B, SUGP1, SUGP2, SULT1A1, SULT1A2, SULT2A1, SUPT5H, SUPT7L, SURF6, SWSAP1, SYCP2L, SYN1, SYN3, SYNC, SYNE4, SYNGAP1, SYNPO2L, SYP, SYT17, SYT3, SYT5, SYTL1, SYTL5, TAC4, TAF11, TARBP1, TARBP2, TARS3, TAS1R1, TAS1R3, TAS2R1, TAS2R14, TAS2R20, TAS2R42, TAS2R5, TBC1D17, TBC1D20, TBC1D26, TBC1D7, TBC1D8, TBCD, TBKBP1, TBX2, TBX4, TBX6, TCEA2, TCEAL4, TCERG1L, TCF7L1, TCHP, TCTN1, TCTN2, TDRD10, TDRP, TEAD3, TEDDM1, TEKT2, TEKT3, TEKT4, TELO2, TENM1, TERT, TESC, TEX14, TEX29, TEX38, TF, TFAP2B, TFAP2D, TFAP2E, TGM1, THAP3, THBS3, THNSL2, THOC1, THOC5, THPO, THUMPD2, TICRR, TIGD1, TJAP1, TLE2, TMC3, TMCC2, TMCO6, TMED3, TMED9, TMEM107, TMEM121, TMEM132A, TMEM132B, TMEM132E, TMEM138, TMEM143, TMEM145, TMEM151A, TMEM151B, TMEM17, TMEM175, TMEM178A, TMEM184B, TMEM190, TMEM198, TMEM59L, TMEM74B, TMEM80, TMEM81, TMEM86B, TMEM9, TMOD4, TMPRSS13, TMPRSS5, TMPRSS6, TMPRSS9, TMSB15A, TMSB15B, TMUB2, TNFRSF25, TNK2, TNNT3, TNPO2, TNR, TNRC18, TNRC6A, TNS2, TOP3B, TP53AIP1, TP53I13, TP53I3, TP73, TRA2A, TRABD, TRAF5, TRAIP, TREH, TREX2, TRIB3, TRIM17, TRIM27, TRIM3, TRIM41, TRIM45, TRIM52, TRIM66, TRIM67, TRIM71, TRIML2, TRMT1, TRMT10B, TRMT2A, TRMU, TROAP, TRPM5, TRPV1, TRPV3, TSC1, TSGA10IP, TSNARE1, TSNAXIP1, TSPAN10, TSPEAR, TSPYL2, TSR2, TSSK3, TTC12, TTC13, TTC14, TTC16, TTC21A, TTC23L, TTC31, TTC39C, TTLL13, TTLL2, TTLL3, TTYH1, TUB, TUBB1, TUBG2, TUBGCP6, TUT1, TVP23C, TXNRD2, TYR, TYSND1, TYW5, U2AF1L4, UBALD1, UBL4B, UBQLNL, UBTD1, UBTF, UBXN11, UCKL1, UCN, UCN2, UCP3, UGT2B11, UGT2B4, UIMC1, ULK1, ULK2, ULK3, UNC119, UNC13A, UNK, UPF3B, UPK3B, UQCC1, UROC1, USE1, USHBP1, USP11, USP20, VAMP1, VAMP2, VARS2, VASH1, VASH2, VAX1, VAX2, VCPKMT, VCX, VCX3A, VGF, VMAC, VN1R1, VPS16, VPS33B, VPS39, VPS9D1, VTN, VWA3A, VWA5B2, VWCE, WBP1, WBP2NL, WDR19, WDR27, WDR33, WDR54, WDR5B, WDR6, WDR73, WDR88, WDR93, WEE2, WFDC1, WFDC2, WFIKKN1, WFIKKN2, WIF1, WNT11, WNT3A, WNT4, WNT5B, WNT7B, WNT9B, WRAP53, WSB1, WSCD1, WTIP, WWC3, XAB2, XIRP2, XKR3, XKR6, XRCC1, XYLT2, YJEFN3, YJU2B, YPEL1, YTHDC1, ZACN, ZBBX, ZBED8, ZBTB3, ZBTB32, ZBTB47, ZBTB48, ZC3H11A, ZDBF2, ZDHHC11, ZDHHC17, ZDHHC22, ZDHHC8, ZFP2, ZFP41, ZFP62, ZFYVE19, ZFYVE27, ZGPAT, ZIC3, ZKSCAN2, ZMAT1, ZMAT4, ZMYM3, ZMYND10, ZNF10, ZNF141, ZNF160, ZNF169, ZNF177, ZNF18, ZNF182, ZNF19, ZNF202, ZNF222, ZNF23, ZNF232, ZNF248, ZNF251, ZNF263, ZNF276, ZNF30, ZNF300, ZNF319, ZNF333, ZNF334, ZNF335, ZNF337, ZNF34, ZNF341, ZNF345, ZNF346, ZNF354A, ZNF354B, ZNF362, ZNF408, ZNF419, ZNF428, ZNF44, ZNF444, ZNF449, ZNF454, ZNF467, ZNF48, ZNF483, ZNF491, ZNF497, ZNF500, ZNF502, ZNF506, ZNF512B, ZNF513, ZNF514, ZNF517, ZNF526, ZNF528, ZNF536, ZNF547, ZNF550, ZNF554, ZNF572, ZNF579, ZNF589, ZNF594, ZNF599, ZNF606, ZNF620, ZNF621, ZNF625, ZNF660, ZNF668, ZNF69, ZNF691, ZNF692, ZNF696, ZNF7, ZNF707, ZNF732, ZNF74, ZNF740, ZNF749, ZNF76, ZNF764, ZNF768, ZNF773, ZNF774, ZNF777, ZNF780B, ZNF784, ZNF793, ZNF821, ZNF83, ZNF830, ZNF841, ZNF846, ZNF90, ZNRF1, ZP2, ZRANB2, ZSCAN1, ZSCAN10, ZSCAN12, ZSCAN16, ZSCAN30, ZSCAN9, ZSWIM1, ZSWIM3
